Paper: PMC11022289 (part 3 of 3)
Gene lists read by software from the paper's tables and supplementary files (Rummagene). Names were converted to human gene symbols, whatever the organism studied; row order is not kept.

Column: CTM2-14-e1659-s002.xlsx-EPCAsTarget-pathway_name
Genes (66): A2M, ACTR2, ADGRE5, ADM, AGTRAP, ANXA1, APOE, APP, AREG, B2M, C1QB, CALM1, CALM2, CALM3, CALR, CD14, CD160, CD46, CD55, CD96, CD99, CDKN2A, CKLF, CRYGC, EGF, EREG, F11R, FABP5, FAM3C, FN1, GPI, GRN, GSTP1, GZMB, HBEGF, HLA-A, HLA-B, HMGB1, HSP90AA1, HSP90B1, HSPA8, IL1B, LMAN1, LRPAP1, LTB, MIF, NAMPT, PKM, PLAU, PSAP, S100A10, S100A4, S100A8, S100A9, SEMA3F, SPP1, SPTAN1, ST6GAL1, THBS1, TIGIT, TIMP1, TLN1, TNFSF12, VCAN, VEGFA, VIM
